Paper: PMC9381904
Source: Rummagene, which extracts columns of genes from supplementary tables. Genes are given as human symbols even where the study used another organism, and not in the table's order.

Column: PSP4-11-951-s005.xlsx-Bottom-up-TARGET
Caption: healthy volunteers could explain a significant portion of the heterogeneity between studies (ESM1, Figure **S1**)  Figure S1  Click here for additional data file
Genes (11): CYP3A4, XDH, HR, HTN1, CYP2C9, BRD2, SLC35A2, CYP1A2, CYP2D6, RAPGEF5, NDUFB6

Column: PSP4-11-951.nxml--Enzyme
Caption: or the prevalence of drug‐metabolizing enzymes in plwCF. Johnson et al. 42 determined the CYP**3**  Assessment of drug‐metabolizing‐enzyme activityCYP1A2CYP2C9CYP2D6CYP3A4NATSULTUGTXOAll
Genes (7): CYP1A2, SLC35A2, CYP2D6, BRD2, CYP2C9, CYP3A4, XDH
